Gene lists read by software from the paper's tables and supplementary files (Rummagene). Names were converted to human gene symbols, whatever the organism studied; row order is not kept.

Genes (5): HOXA11, HOXA4, HOXA3, HOXA5, HOXA1
Column: medi-103-e38087.nxml-Table_1-Gene

Paper: PMC11315518
